Paper: PMC9705084
Source: Rummagene, which extracts columns of genes from supplementary tables. Genes are given as human symbols even where the study used another organism, and not in the table's order.

Column: ECAM2022-9739032.nxml--Gene_name; ECAM2022-9739032.pdf-16-Unnamed_0
Caption: triglyceride biosynthesis. DEGs involved in insulin resistance and triglyceride biosynthesis pathways are summarized in **Table 3**  Differentially expressed genes (DEGs) involved in insulin resistance and triglycerides biosynthesis pathwaysLog2FCSIK1PPP1R3CPPP1R3GCRTC2PGC-1αG6PCSREBP1GPAT3
Genes (7): CRTC2, G6PC1, GPAT3, PPP1R3C, PPP1R3G, SIK1, SREBF1
